Paper: PMC8976446
Gene lists read by software from the paper's tables and supplementary files (Rummagene). Names were converted to human gene symbols, whatever the organism studied; row order is not kept.

Column: anntransplant-27-e935488.nxml--DEGs
Caption: chronic rejection cases, data of both samples were analyzed separately by the online tool GEO**2**  Top 10 differentially expressed genes (DEGs) from peripheral blood samplesIFI27HLA-DQB1CA1HLA-DQA1FECHBPGMXKHEMGNRNF182
Genes (9): HLA-DQA1, IFI27, HLA-DQB1, BPGM, RNF182, FECH, HEMGN, XK, CA1
